Source: Rummagene, which extracts columns of genes from supplementary tables. Genes are given as human symbols even where the study used another organism, and not in the table's order.

Genes (32): MCM6, BLMH, USF1, PPOX, EDAR, BLTP1, KCNS3, CFTR, IFRD1, IRF1, AGRP, PIK3CB, SLC24A5, KITLG, TYRP1, HERC2, VKORC1, PTPN22, LEPR, TRMU, IL5, OCA2, MTTP, ABCG8, SERPINE1, ADH1B, ABCC11, FBN1, KEL, BLK, SELP, ERBB4
Column: pgen.1002240.s008.xls-Table_S5-Unnamed_5
Caption: within hitchhiking regions. Classification of the 126 OMIM SNPs within hitchhiking regions by phenotype (**Table S5**)  Disease or phenotype associated SNPs within hitchhiking regions.(XLS)  Click here for additional data file

Genes (33): PIK3CB, BLK, BLTP1, MCM6, SERPINE1, TYRP1, KEL, ADH1C, ADH1B, OCA2, KCNS3, EDAR, AGRP, ABCC11, ERBB4, LEPR, SELP, IFRD1, VKORC1, MTTP, USF1, TRMU, PPOX, SLC24A5, IL5, ABCG8, CFTR, BLMH, IRF1, KITLG, FBN1, HERC2, PTPN22
Column: pgen.1002240.s008.xls-Table_S5-Unnamed_6

Genes (443): SELP, RAD50, BTN2A1, HERC1, EXOC5, ANKS1B, LIMCH1, ABCC12, DOCK8, ABCC11, USP21, LEPR, UNC5D, TTC29, DAPK2, CYB561A3, GSTZ1, NSRP1, RIN2, MATR3, OR6C74, CYP26A1, TMEM33, PDS5B, CEP290, HECW2, ACKR3, ARMC3, FMNL2, OCA2, OR6C2, VPS35, TTC38, F5, ZMYM5, ITGA7, CEP112, HECTD4, TPPP3, ATIC, ALMS1, FNDC9, LRRC36, PRR16, HSD3B7, PKDREJ, CRMP1, TMEM168, ZYG11A, PACS2, ARPC1B, OR8J3, PPWD1, DPY19L4, PLEKHA5, ATXN2, SETD1A, POPDC1, ZEB1, TMPRSS11B, EPHB4, WDR36, GPR52, OR5J2, NECTIN4, UBE3D, DORIP1, SEPHS2, LPAR6, EFCAB14, LRPPRC, SLFNL1, NETO2, CYP26B1, THADA, OR6C1, STING1, OR5I1, RAB8B, TMTC3, SYNPO2L, CFAP70, DHRS7, APH1B, BRF1, RRS1, RSBN1, SCYL2, SYNJ2, MTF2, IAH1, TMEM117, R3HDM1, H1-3, LAYN, SLC9A5, BUD31, PDE11A, NAT8, AGO1, OR13C9, KLHL28, ELAPOR2, PRKRIP1, DET1, ZRANB3, KCNS3, COL11A1, IFIH1, OR8K5, TRIP6, DGKI, NDUFS2, SP3, KEL, TMT1B, ALKBH1, DYNC2LI1, DNAJC9, CPNE1, FBXL13, CDK2AP2, NGLY1, TEKT2, SULT1C4, BLTP3B, PRSS1, RPS6KB2, CEP162, MSH4, OR3A1, TRABD2A, RB1, WWOX, BLK, CABP2, DLGAP3, GRAMD2A, POMT2, ADH1B, MYO5A, PHAF1, SV2B, CORO1B, TRAPPC13, OR6C76, EEF2K, APEH, GDF9, BLMH, NIPSNAP3B, SPTLC2, ANKDD1A, COA7, ZNF655, PSPC1, MAPK6, TYRP1, TBX4, ROR1, TRIM23, CYFIP2, TBC1D5, ANXA7, RXFP1, FANCM, PTCD1, OR9K2, USP3, GTF2F2, CAAP1, DCAF13, IFT74, OR5L2, HERC2, OR2AP1, PIK3CB, NOD1, EIF4ENIF1, DNAH7, CCDC181, LCT, SPAG6, MCM6, EXOC6, FAIM, KCND2, SLC4A5, WNT10A, INTS8, PTPN22, SACK1C, NGB, IZUMO3, PIF1, EEA1, OR6C68, OAF, SMC6, CYP3A7, FAM149B1, DAG1, LPP, FBN1, ZFYVE26, MAGI3, FAM135B, PODN, CUEDC1, ADGRB3, CENPT, LRRC9, DARS1, ZC3H11D, GPT2, BCAS3, HPF1, SUCLG1, MRPS16, MCC, IFT70A, GNB5, GPR151, PPOX, CYP4B1, MINDY3, MYBL1, NAA25, PHKB, RALGAPA2, RNF123, BLTP1, ADAM17, MICU1, EDAR, CELSR1, SLC6A4, CLSPN, LACTB, ITGAL, DNAH6, CDH12, TUBD1, OR5D14, PRR14, EXOC3L1, SLC25A32, ACAD10, ECHDC2, CCDC18, TOGARAM1, PDE7A, PLEKHH2, MCMDC2, EVI5, GPM6A, OR6C6, STAMBP, CLASP1, WDR26, TTC28, LRBA, VCPIP1, MMP19, AP4B1, OR13C3, SLC23A1, NIT1, ZAN, PITPNM1, ABCG8, SLC1A7, CCDC150, MYOF, SMC2, ZDHHC1, ZNF768, HS2ST1, POU2F3, CCDC63, CCNT2, ESRP1, APBA2, ANKRD44, OLA1, ZMYM6, ERP29, GPHN, EPHB6, USP25, NEGR1, PLOD3, PPP1R3C, CYP27A1, ZMYM4, ZNF574, CEP250, OR13D1, LONP2, TFAP2E, APOH, COL8A2, SRRT, APOL4, EVC, OR10P1, SIAH1, BBX, SEPTIN8, GLMN, PTPRM, CCNE2, KIAA0319L, BFAR, TRMU, NR1H4, SERAC1, SBNO1, SNAPC1, XIRP2, OR5T2, GEN1, PLEKHG7, VPS37C, OR6C4, PIP4K2A, TRMT10A, CNBD2, PIK3R4, RAB3GAP1, FREM2, KANSL1, MPHOSPH8, ACTG2, COPB2, DRG1, USP32, MOGAT3, PREP, GCC2, SYT4, VIPAS39, MYEF2, ZSCAN25, NCOA1, LIPE, PSMB2, BSN, PPID, POLR3E, CA12, STOML3, MYO5C, CFTR, SLC25A46, FAF1, ECD, PCMTD1, USP4, MORC1, MEGF8, CARMIL2, OR6C70, MSS51, METAP1, IFT70B, OR13F1, PRKAG3, LRRC66, TRPV5, OR8I2, BRAP, CDKL4, IFRD1, CNIH4, DRC9, PHTF1, FN1, TRIM55, OR5W2, VWCE, FNIP2, PARD3B, ADH1A, PRMT9, CYP3A43, STK17B, CELF6, CD5, ELMO3, CD63, ARHGAP10, OR5T3, OR8H2, HEATR6, MTMR9, ACVR1C, ISM2, LRRC17, LEO1, AGO3, FHOD1, SH2B2, AIP, CYP4A22, CUX2, ARHGAP26, BTN2A2, FBXL22, FOXS1, TTLL4, SNX1, PNLIPRP3, ABT1, SLC12A1, COL22A1, TSNAXIP1, SNRK, SLC24A5, BEND4, OR9A2, AP5M1, RTTN, MTTP, CARNS1, SH2B3, OR8H3, MGAT5, EFCAB5, PGM1, OR6C3, ANO10, BMP3, EXOC6B, PCNX4, GOLIM4, ROMO1, LRRC30, FAP, GRM3, RDH5, ADAM19, CTTNBP2
Column: pgen.1002240.s009.xls-Table_S6-Table_S6_Genes_in_hitchhiking_regions_with_deleterious_SNPs
Caption: variety of mental, neurological, and neurodevelopmental disorders (25 SNPs). Classification of the 461 genes (**Table S6**)  Genes in hitchhiking regions with deleterious SNPs.(XLS)  Click here for additional data file

Genes (432): EXOC3L1, KIAA0319L, NECTIN4, FBXL22, OR6C70, CORO1B, POMT2, ABCG8, OR5L2, OR13F1, GNB5, IZUMO3, LAYN, RXFP1, ROMO1, PRR14, OR13C9, RDH5, TRIP6, SLC6A4, APOL4, CRMP1, PPID, APBA2, LRRC9, BCAS3, LACTB, CUEDC1, ABCC12, SUCLG1, TTLL4, RB1, R3HDM1, APEH, PRR16, RAB8B, HERC1, TMTC3, CYP3A43, PITPNM1, FAM149B1, EVC, SYNPO2L, TMEM33, CDKL4, SH2B3, PDS5B, LRPPRC, CELF6, ADAM19, HECW2, FMNL2, OR6C3, TOGARAM1, DAG1, CYP3A7, KANSL1, VCPIP1, SV2B, NR1H4, OR6C74, ALKBH1, ZAN, IFRD1, BRAP, HERC2, CYB561A3, ARHGAP10, ERP29, USP21, TBC1D5, SBNO1, PDE7A, PRKAG3, PRSS1, PIK3R4, MAGI3, RALGAPA2, STOML3, MATR3, OR2AP1, FAF1, GTF2F2, USP25, LRRC36, EEF2K, MICU1, NSRP1, SLC4A5, FNDC9, POPDC1, UNC5D, FHOD1, SLC9A5, TRIM55, ABT1, ABCC11, OR5T3, BMP3, OR8I2, SLC1A7, TRMT10A, TRPV5, AP5M1, SNX1, PNLIPRP3, MOGAT3, PRSS2, MEGF8, ADH1A, DYNC2LI1, TFAP2E, CFAP70, PSMB2, APH1B, EXOC6B, DLGAP3, ZFYVE26, OR5I1, PTPN22, PHKB, STK17B, CLSPN, CUX2, GDF9, HPF1, NEGR1, METAP1, GPR52, MTF2, PPOX, ZMYM6, GOLIM4, SLC12A1, OR2AE1, BTBD8, OR13D1, POLR3E, NETO2, NIPSNAP3B, CCNE2, OR5D14, BTN2A2, MTTP, AGO1, MYOF, RTTN, DGKI, MYBL1, TYRP1, ATXN2, PLEKHH2, CYP4A22, ZYG11A, CTTNBP2, CENPT, NGLY1, BRF1, LPAR6, BEND4, OR6C6, SELP, IFT74, TUBD1, TSNAXIP1, RSBN1, CCDC18, KLHL28, SIAH1, UBE3D, ZNF655, GPT2, PIK3CB, OR8J3, ITGA7, SERAC1, ACKR3, PPP1R3C, CDH12, VIPAS39, OR6C4, MRPL46, LPP, USP4, PODN, EFCAB5, CAAP1, OR8H2, EPHB4, RNF123, COL8A2, GRM3, FN1, TEKT2, XIRP2, PTCD1, ARMC3, CYFIP2, SMC2, VPS35, ELAPOR2, PTPRM, PARD3B, OAF, PIF1, ZNF768, PCMTD1, COL11A1, ADGRB3, SEPHS2, SLC25A46, KCND2, PRKRIP1, EFCAB14, CABP2, SLC25A32, PCNX4, KCNS3, WNT10A, ISM2, TMT1B, RPS6KB2, CA12, LIPE, OR9K2, EIF4ENIF1, MPHOSPH8, ELMO3, ALMS1, FANCM, TMEM117, CYP4B1, MYEF2, SLC24A5, F5, ANKS1B, INTS8, SNRK, OR6C68, CNBD2, BBX, DCAF13, TMPRSS11B, ANKDD1A, GRAMD2A, OR9A2, OR6C76, OR6C2, LEPR, MSS51, CD63, AGO3, IFIH1, EPHB6, CEP290, DARS1, ANXA7, HSD3B7, RIN2, CYP26B1, PLOD3, ZMYM5, ZC3H11D, CDK2AP2, NDUFS2, OR5J2, LRRC17, USP3, NAA25, PHAF1, RAD50, GPHN, MYO5A, CEP162, EXOC6, DHRS7, PPWD1, DRG1, SULT1C4, IFT70A, WDR36, MORC1, PSPC1, VPS37C, FBXL13, OR10P1, DAPK2, ANO10, MTMR9, SYT4, FAIM, MMP19, CPNE1, ZRANB3, ACAD10, APOH, PKDREJ, ACTG2, TMEM168, OR3A1, CCDC63, DNAJC9, ANKRD44, LRBA, FBN1, LCT, TRIM23, CEP250, DRC9, OR8H3, BLK, DORIP1, ROR1, OR8K5, CNIH4, PHTF1, OCA2, SCYL2, GLMN, LIMCH1, BFAR, ZDHHC1, SMC6, TBX4, WWOX, DPY19L4, PIP4K2A, ARPC1B, ESRP1, TTC28, BSN, VWCE, HEATR6, ZNF574, ZSCAN25, OR6C1, SP3, CLASP1, LEO1, NGB, AP4B1, POU2F3, ACVR1C, CYP27A1, ECHDC2, OR5L1, PREP, CYP26A1, PLEKHA5, NCOA1, ITGAL, HECTD4, RAB3GAP1, MYO5C, MCM6, SLFNL1, SLC23A1, BTN2A1, STING1, PACS2, DOCK8, FREM2, PDE11A, OR5W2, NIT1, KEL, OLA1, OR13C3, DET1, AIP, USP32, CCDC181, FAP, OR5T2, ADH1C, BLTP1, EXOC5, BUD31, LONP2, ARHGAP26, ZMYM4, SNAPC1, MRPS16, CELSR1, CEP112, DNAH7, PGM1, CFTR, FOXS1, COA7, MCC, ECD, MINDY3, MAPK6, GSTZ1, HS2ST1, THADA, SETD1A, STAMBP, COL22A1, WDR26, H1-3, TPPP3, SPAG6, SH2B2, ADAM17, EEA1, ZEB1, CCNT2, EVI5, NOD1, RRS1, GCC2, SPTLC2, EDAR, TTC29, IAH1, LRRC30, MSH4, COPB2, SACK1C, ATIC, TRMU, MGAT5, SEPTIN8, FAM135B, GPR151, GPM6A, SYNJ2, BLMH, MCMDC2, CD5
Column: pgen.1002240.s009.xls-Table_S6-Unnamed_2

Paper: PMC3161959
